Paper: PMC9265680
Gene lists read by software from the paper's tables and supplementary files (Rummagene). Names were converted to human gene symbols, whatever the organism studied; row order is not kept.

Column: ijerph-19-07961.nxml--Gene
Caption: we found a down regulation of 28 genes in lymphocytes from lead exposed workers (**Table 3**)  Stress and Toxicity genes down or up regulated. Genes that presented a log2 value greater than −0.86 with p < 0.05, which is 45 % change, were considered down-regulated genes. While those genes that presented a log2 value greater than 0.53 with p < 0.5, which also is 45 % of changes, were considered upregulatedHSPCAHSPA4GSRERCC5PCNAHSPB1HSPA1LFASLGCCL4HSPD1IL1BXRCC1ERCC4MDM2GSTM3ERCC3PTGS1CASP8NOS2AUNGDNAJA1HSPA2TNFHSPCBIL6CYP7B1GPX1NFKBIASERPINE1HSF1CXCL10IGFBP6GDF15PORPRDX1
Genes (35): CASP8 CCL4 CXCL10 CYP7B1 DNAJA1 ERCC3 ERCC4 ERCC5 FASLG GDF15 GPX1 GSR GSTM3 HSF1 HSP90AA1 HSP90AB1 HSPA1L HSPA2 HSPA4 HSPB1 HSPD1 IGFBP6 IL1B IL6 MDM2 NFKBIA NOS2 PCNA POR PRDX1 PTGS1 SERPINE1 TNF UNG XRCC1

Column: ijerph-19-07961.nxml--Gene_1
Genes (33): GDF15 GSR GSTM3 HMOX1 HMOX2 HSF1 HSP90AA1 HSP90AB1 HSPA1A HSPA1L HSPA2 HSPA4 HSPA5 HSPA6 HSPA8 HSPA9 HSPD1 HSPE1 HSPH1 IGFBP6 IL1A IL1B LTA MDM2 MIF MT2A NFKB1 NOS2 PCNA POR PRDX1 PRDX2 PTGS1

Column: ijerph-19-07961.nxml--Gene_2
Genes (25): ACTB CCL21 CCL3 CCL4 CXCL10 FASLG GAPDH PTGS2 RAD23A RAD50 RPL13A SERPINE1 SOD1 SOD2 TNF TNFRSF1A TNFSF10 TP53 TRADD UGT1A4 UNG XRCC1 XRCC2 XRCC4 XRCC5
